Paper: PMC7661695
Source: Rummagene, which extracts columns of genes from supplementary tables. Genes are given as human symbols even where the study used another organism, and not in the table's order.

Column: Table_1.XLSX-Sheet1-geneName
Caption: cells cultured in the DUGL compared to those cultured in the AGL (Figure 3B, **Supplementary Table 1**)  Click here for additional data file
Genes (648): A1BG, A2M, AACS, ABCC2, ABCF1, ACADVL, ACLY, ACOT9, ADRM1, AFDN, AFG2B, AFM, AFP, AHNAK, AHSG, AIMP2, AKR1B1, AKR1C1, AKT2, ALB, ALCAM, ALG9, ALPI, ANTXR1, ANXA6, AP1S1, AP5Z1, APOA1, APOE, ARGLU1, ARK2N, ASPH, ASS1, ATG3, ATP5F1B, ATP5F1E, ATP5IF1, ATP5ME, ATP5MJ, ATP5MK, ATP5PF, ATP6V1G1, AURKA, B2M, BANF1, BFSP2, BID, BIN1, BOD1L1, BOLA2, BRD3, BRD7, BRK1, BST2, BTAF1, BTF3L4, BUD31, BZW1, C11orf58, C11orf68, C12orf57, C19orf33, C3, C4A, C9, CALD1, CALM2, CALML5, CANX, CARHSP1, CARMIL1, CAST, CAV1, CAVIN3, CBX1, CBX3, CBX5, CCDC25, CCDC50, CCN1, CCT8, CD55, CD70, CDA, CDC37, CDC50A, CDIPT, CDK2AP1, CDK7, CDK9, CDV3, CELF1, CFL1, CFL2, CHAF1A, CHCHD2, CHMP2B, CHMP6, CIRBP, CISD1, CKS1B, CKS2, CLEC3B, CLPB, CLUH, CMC1, CNBP, COA7, COBL, COL3A1, COLGALT1, COMMD3-BMI1, COMMD6, COPS3, COPS7B, COTL1, COX19, COX20, COX4I1, COX6B1, COX6C, CPA4, CPS1, CRIP1, CSNK1E, CSNK2A2, CST3, CSTF2T, CTNND1, CTSC, CWC15, CYB5A, CYCS, DBNL, DCD, DCTN5, DCUN1D1, DDAH2, DDX46, DECR1, DEK, DFFA, DHPS, DHX38, DIAPH3, DICER1, DIS3L2, DNAJA1, DNAJC15, DNAJC7, DNASE2, DNPEP, DPY30, DPYSL4, DR1, DRAP1, DSTN, DTD1, DTHD1, DYNLL1, DYNLL2, EDEM3, EDRF1, EEF1A1, EEF1G, EEFSEC, EGLN1, EIF1AX, EIF2B1, EIF2B4, EIF3C, EIF3G, EIF4G1, ELOA, ELOC, ENGASE, ENSA, EPPK1, ERAL1, ERH, ERP29, ERVK3-1, ESRP2, ESS2, EXOSC5, F2, F5, FABP5, FAM32A, FASN, FASTKD5, FAU, FBXO28, FDPS, FDXR, FEN1, FGB, FHL1, FHL2, FKBP14, FKBP4, FKBP7, FMR1, FNDC3A, FRG1, FSTL1, FTL, FTSJ3, GAA, GABARAPL1, GAPDHS, GC, GCSH, GFER, GGPS1, GLOD4, GMNN, GNG12, GNL3L, GOLIM4, GOLPH3L, GON7, GOPC, GOSR2, GOT2, GPATCH4, GSDMD, GTF2A1, GTPBP10, GTPBP4, H1-10, H1-2, H1-4, H2BC13, HACD2, HAUS1, HAUS8, HBA2, HDAC7, HDGFL2, HIKESHI, HLA-B, HLA-C, HM13, HMGA1, HMGB1, HMGB3, HMGN1, HMGN2, HMGN3, HMGN4, HMGN5, HNRNPA0, HNRNPA1, HNRNPC, HPDL, HPS6, HSP90AA1, HSP90AB1, HSPA5, HSPA8, HSPH1, HTRA1, HYI, HYPK, ICAM5, IFITM2, IFT172, IFT25, IGF2, IL18, IL6ST, ILF3, IMPA2, INPP1, IQGAP3, ISG15, ISY1, ITGA2, ITGAV, ITGB5, ITIH1, ITIH2, ITIH3, ITIH4, JTB, KDM3B, KIAA1143, KIF20A, KLC4, KRT1, KRT10, KRT14, KRT2, KRT5, KRT7, KRT78, KRT8, KRT9, KYNU, LACTB2, LDHA, LDHB, LDHC, LGALS1, LGMN, LLPH, LSM1, LSM14B, LSM2, LSM5, LSM6, LUM, LUZP1, LY6K, LYAR, LYZ, MAGEA12, MANEAL, MAP2K6, MAP4, MAP7D1, MAP7D3, MAPRE2, MARCKS, MARCKSL1, MATR3, MDH1, MDN1, METTL15, MFF, MGME1, MICOS10-NBL1, MICOS13, MID1IP1, MIF, MIX23, MKKS, MPDU1, MPHOSPH8, MRPL38, MRPL58, MRPS17, MRPS23, MRPS30, MRTO4, MSN, MT-CO2, MT1A, MT1E, MT2A, MTA3, MTDH, MTLN, MTPN, MTX2, MUC1, MYDGF, MYL6, MYL9, MYO1C, MZT2B, NAA20, NACA, NAP1L1, NARS1, NAXE, NBAS, NBR1, NCAPD3, NCCRP1, NDUFA2, NDUFA3, NDUFAB1, NDUFB1, NDUFB3, NDUFS5, NEDD4L, NEMF, NENF, NEU1, NEXN, NFYC, NMI, NOL7, NOL9, NOLC1, NOP10, NOP2, NPC2, NPTX1, NQO1, NQO2, NT5C, NUCKS1, NUCLEOLIN, NUDT4, NUF2, OBI1, OGN, OLA1, OLR1, OSBPL8, OTULIN, P4HA1, P4HB, PABPN1, PAICS, PAIP1, PCBP1, PCLAF, PCM1, PCSK9, PFDN2, PFDN4, PFN2, PGD, PGK1, PHPT1, PIK3C3, PITX1, PLEKHD1, PLG, POLE3, POLR2J3, POLR3D, PPCS, PPIG, PPIP5K2, PPP1R2, PPP1R8, PPP4C, PPP4R2, PRKACA, PROCR, PRPF40A, PRSS1, PSAP, PSEN2, PSMD14, PSMD8, PSPH, PTBP2, PTDSS2, PTGES3, PTGFRN, PTK2, PTMA, PTMS, PTPRS, PTTG1IP, RAB30, RABGAP1, RABGGTB, RABIF, RACK1, RALB, RANBP1, RBBP4, RBBP9, RBFOX2, RBIS, RBM3, RBM39, RBMX2, RBP4, RBX1, RCOR3, RDX, RNF167, RNF220, RPF2, RPL22, RPL26, RPL27, RPL30, RPL34, RPL35A, RPL36, RPL36A, RPL37A, RPL38, RPL39, RPL4, RPL7, RPLP0, RPLP2, RPS12, RPS2, RPS21, RPS24, RPS25, RPS26, RPS27, RPS28, RPS29, RRBP1, RRM2B, RTN3, RUVBL1, RWDD4, S100A10, S100A11, S100A13, S100A4, S100A6, S100P, SAP30BP, SARNP, SCAMP4, SCARB1, SCCPDH, SCD, SCRN1, SCYL1, SDC2, SDC4, SEC61B, SELENOF, SERBP1, SERPINA7, SERPINC1, SERPINF1, SERPINF2, SF3A2, SH3BGRL, SH3BGRL3, SH3GL1, SH3GL2, SIL1, SLBP, SLC12A5, SLC16A6, SLC39A1, SLC39A14, SLC43A3, SLC7A5, SLU7, SMAD2, SMARCD2, SMNDC1, SNCG, SNRPD1, SNRPD2, SNRPF, SNRPG, SPAST, SPC25, SPIN3, SPRR1A, SREK1, SRP19, SRP72, SRPRA, SRPRB, SRSF2, SRSF3, SRSF5, SRXN1, STAU1, STMN1, STRAP, STRN, STT3B, STX16, SUB1, SUPT4H1, SYNRG, SYPL1, SZRD1, TAF15, TAGLN3, TALDO1, TANC1, TAX1BP3, TBC1D10B, TBCA, TCF25, TEX9, TGFBI, THBS1, THOC5, TIMM13, TIMM8A, TIMM9, TIMP3, TLK2, TMA16, TMA7, TMCO1, TMEM123, TMEM245, TMOD2, TMSB10, TMSB4X, TNFAIP2, TNNC1, TOMM22, TPMT, TRA2A, TRAPPC2, TRIM47, TRIP6, TSC22D1, TSLIG2, TUBA4A, TUBB, TUFM, TXLNG, TXN, TXNDC17, U2SURP, UBA5, UBE2I, UBTF, UEVLD, UQCC3, UQCR10, UQCRH, URM1, USF1, USP19, UTP15, VAC14, VAMP3, VCPIP1, VIRMA, VPS37B, VPS50, VSIR, VWA5A, WASHC2C, WASHC3, WBP2, WFS1, WNT5A, XRCC6, YAP1, YARS1, YJU2, YPEL5, ZMAT2, ZMYND11, ZNF598, ZNF706, ZNF740, ZNF93, ZRANB2

Column: fpubh-08-584964.nxml--Gene_name
Caption: proteomic analysis. This indicated that the TMT proteomic analyses yielded reliable results (Figure 3A, **Table 2**)  Results of DAP verification by parallel reaction monitoringITIH3SERPINF2PTTG1IPHMGB3F2SLC43A3APOA1CHMP6CYR61A2MC3COL3A1SERPINA7COX6CALPIKRT10KRT5FDPSHMGA1KRT9KRT2AFMS100A10B2MDCDRBM3FABP5SF3A2TBC1D10BITIH2NCCRP1SREK1C18orf25GON7DICER1
Genes (35): A2M, AFM, ALPI, APOA1, ARK2N, B2M, C3, CCN1, CHMP6, COL3A1, COX6C, DCD, DICER1, F2, FABP5, FDPS, GON7, HMGA1, HMGB3, ITIH2, ITIH3, KRT10, KRT2, KRT5, KRT9, NCCRP1, PTTG1IP, RBM3, S100A10, SERPINA7, SERPINF2, SF3A2, SLC43A3, SREK1, TBC1D10B
